Paper: PMC4994242
Source: Rummagene, which extracts columns of genes from supplementary tables. Genes are given as human symbols even where the study used another organism, and not in the table's order.

Column: 12864_2016_2948_MOESM1_ESM.xlsx-candidate_genes-Gene_ID
Genes (53): NR0B1, DSC2, TNNI2, SLC39A13, LAMB1, TERT, MYOM1, APIP, GUSB, SMTNL1, LMNA, SPTBN2, PSMD2, OTUD7A, LAMA1, ESRRA, CCDC102A, MYBPC3, PTPRM, LPCAT2, DSG2, TIMM10, PAMR1, PDE8B, MAP1B, HCN1, GK, GPC5, FXR1, TTR, RAPSN, AHNAK, SOX2, PPIA, DTNA, TNNT3, C5orf34, LRP4, TPM3, DMD, THBS4, SLIT2, PYGM, FCHO2, RAPGEF1, OSBPL10, LAMC1, ACVR2B, PGK1, GPD1L, FHOD3, LIPC, ACTB
